Paper: PMC12354822
Gene lists read by software from the paper's tables and supplementary files (Rummagene). Names were converted to human gene symbols, whatever the organism studied; row order is not kept.

Column: 41392_2025_2344_MOESM5_ESM.xlsx-DDR_proteins_TvsN-Unnamed_2
Genes (277): POLR2A TRIP12 HERC2 PAGR1 HMGN1 TRIM25 SMARCA5 MPG BAZ1B GTF2H4 SMARCAD1 ASCC2 PRMT6 TFPT WDR48 MSH6 MORF4L2 YY1 INIP BLM H4C1 CSNK1E NPM1 PARP4 RPA3 STUB1 UIMC1 COPS2 RAD21 BOD1L1 XRCC6 ZBTB1 NUDT1 TDP1 CUL4B UCHL5 ERCC2 CHAF1B SIRT1 LIG4 DDB1 CDC5L PSME4 INO80 FEN1 TCEA1 POLD3 RPA2 UBE2V2 SMARCB1 POLR2G RPS3 POLE2 MSH3 COPS4 PIAS4 RNF168 WRNIP1 PARP2 NTHL1 GPS1 UBA52 ALKBH5 ERCC3 SHPRH GINS2 PMS2 NPLOC4 BACH1 SUMO3 TTC5 TP53 ATRX LIG3 UVRAG LIG1 RBX1 ASCC3 USP10 GGN CHEK2 XRCC4 APBB1 POLD1 DDX1 SETD2 POLR2D KDM2A CHAF1A GINS4 ATR UBA7 TP53BP1 HMGB1 NHEJ1 BRCC3 POLD2 POLR2I EXD2 RPS27A NSMCE3 UBE2A NFRKB RAD50 COPS7B FTO SMC3 COPS6 UHRF1 MDC1 ISY1 NSMCE4A VCP RFC4 SMC1A ATXN3 SUMO1 TOP3A ISG15 SLC30A9 ATRIP UPF1 ERCC5 MARF1 CCNH INTS3 WDR33 MTA1 COPS8 SETX TRIM28 POLR2K BABAM1 RIF1 UBE2V1 MLH1 NUCKS1 RAD23A UBE2L6 SIRT6 UBE2D3 ZNF830 OTUB1 HLTF UBE2I SMC6 UNG RNASEH2A CNOT12 CDK2 PCNA XAB2 PCLAF CENPX USP47 NSMCE1 AQR FBXO6 POLR2L COPS7A PPIE PRKDC RPA1 SUMO2 PDS5B CEP164 DMAP1 GTF2H3 TRIP13 XRCC5 SETMAR ASF1A TOPBP1 TREX1 PNKP ERCC4 RPS27L CHD1L MRE11 POLR2F FAN1 PARP9 PAXIP1 KIN HMGA1 LTO1 APTX ACTL6A EMSY CIB1 POLB JMY POLG CDC45 H2AX EYA3 COPS3 NBN USP28 APEX1 MNAT1 BCCIP MSH2 SMG1 XPC GTF2H2C POLR2C CUL4A PSMD14 ATM FANCI ALKBH3 HMGA2 NONO USP7 KIF22 CDK1 BABAM2 SFPQ PPP5C RUVBL2 POLK RRM2B PARP1 RFC3 FBH1 EP300 MORF4L1 USP3 SSRP1 GTF2H1 RFC5 UBR5 HUWE1 TAOK1 CDK7 CDK9 POLR2H RFC1 IGHMBP2 MMS19 MEN1 ASCC1 MMS22L MGME1 ACTR5 PAXX SUPT16H TAOK3 UBE2N SMC5 HSF1 RFC2 RECQL5 RAD23B FANCD2 USP43 RBM14 DDB2 COPS5 POLR2B XRCC1 ZFYVE26 POLR2E TDP2 HMGB2 ERCC1 PDS5A NSMCE2 MGMT UFD1 RUVBL1 RECQL POLG2 DTX3L PRPF19 CETN2
